Paper: PMC11389562
Source: Rummagene, which extracts columns of genes from supplementary tables. Genes are given as human symbols even where the study used another organism, and not in the table's order.

Column: 12935_2024_3495_MOESM3_ESM.xlsx-Table_S1_EMT_gene_expression-Unnamed_2
Genes (33): VIM ITGB1 ITGA2 CTNNA1 ITGA3 LAMB3 FN1 CDH2 COL6A1 TJP2 LAMA5 CTNND1 CTNNA2 CTNNB1 FNDC3B ITGAV TJP1 MMP14 COL1A1 SUMO1 CDH1 LAMC1 COL12A1 COL6A2 ITGB5 LAMB1 SUMO3 ITGB4 SUMO2 COL4A2 LAMB2 ITGA5 ITGA6
